Paper: PMC12597050
Source: Rummagene, which extracts columns of genes from supplementary tables. Genes are given as human symbols even where the study used another organism, and not in the table's order.

Column: main.nxml-Table_1-GPD-associated_target_gene
Genes (5): AKT1, GABRA2, KCNA10, NOS3, SLC6A3
